Gene lists read by software from the paper's tables and supplementary files (Rummagene). Names were converted to human gene symbols, whatever the organism studied; row order is not kept.

Genes (9): HLA-F, HLA-B, B2M, HLA-C, HLA-E, TAPBP, HLA-A, TAP1, TAP2
Column: 12885_2022_Article_10435.pdf-1-Gene

Genes (32): KIR2DS4, CD8A, CD2, KIR2DL3, CD4, GZMH, GZMB, TNF, STAT1, IFNG, KIR3DL3, KIR3DL2, HLA-DQB1, GZMM, CD8B, CXCL10, STAT4, TBX21, HLA-DRA, HLA-DPB1, KIR2DL1, PRF1, LCK, KIR3DL1, CD3D, CD3G, CD3E, EOMES, GZMK, CXCL9, KIR2DL4, GZMA
Column: 12885_2022_Article_10435.pdf-3-Gene_markers

Genes (10): TAP2, TAPBP, HLA-C, B2M, TAP1, HLA-E, HLA-F, HLA-A, NONO, HLA-B
Column: 12885_2022_Article_10435.nxml--Gene
Caption: cells and DCs presented strong correlations with galectin-9 expression in COAD and READ (Table **3**)  Correlation analysis of galectin-9 and the expression of various immune cell gene markers in CRC tumors based on GEPIART CellCD3ECD3GCD2CD4 + TcellCD8 + TcellCD8BTBX21EOMESLCKIFNGPRF1GZMAGZMBGZMHGZMKGZMMCXCL9CXCL10Th1TNFSTAT4STAT1NK cellKIR3DL2KIR3DL3KIR2DS4KIR2DL1KIR2DL3KIR2DL4DCBDCA-2(CLEC4C)BDCA-4(NRP1)CD11b(ITGAM)CD11c(ITGAX)HLA-DPB1HLA-DQB1HLA-DRAHLA-DPA1CD208(LAMP3)

Genes (30): KIR3DL3, EOMES, DCX, KIR2DL4, LCK, KIR2DL3, KIR3DL2, HLA-DQB1, HLA-DPA1, KIR2DS4, TBX21, GZMK, KIR2DL1, GZMA, GZMB, STAT4, TNF, CD3G, CD3E, CXCL10, GZMH, CD8B, IFNG, CXCL9, CD2, HLA-DRA, PRF1, GZMM, HLA-DPB1, STAT1
Column: 12885_2022_Article_10435.nxml--Immune_cell_type

Paper: PMC9756675
